Paper: PMC10862482 (part 1 of 4)
Gene lists read by software from the paper's tables and supplementary files (Rummagene). Names were converted to human gene symbols, whatever the organism studied; row order is not kept.

Column: fendo-15-1325939.nxml-Table_4-Gene
Genes (8): ADORA2B, CCND3, DNM2, GSDMA, SMARCA4, TTC19, ZSWIM7, ZZZ3

Column: Table_1.xlsx-Supplementary_Table_3-Supplementary_Table_4_The_overlapped_genes_detected_by_physical_annotation_and_MAGMA
Genes (2415): A3GALT2, AAK1, AAR2, AARS1, ABCB6, ABCC5, ABCC8, ABCE1, ABCG2, ABHD12, ABHD17A, ABHD17C, ABI2, ABT1, ABTB2, ACAD10, ACAP2, ACBD5, ACE, ACMSD, ACO2, ACOT13, ACOXL, ACP1, ACP2, ACSF3, ACSL6, ACSM5, ACSS1, ACSS2, ACTR1A, ACVR2B, ADAM10, ADAM15, ADAMTS13, ADAMTS18, ADAMTSL4, ADARB1, ADAT1, ADAT3, ADCY3, ADCY5, ADCY6, ADCY9, ADGRA1, ADGRB2, ADGRB3, ADGRL2, ADK, ADORA2B, ADPGK, ADSL, AFF3, AGAP1, AGBL2, AGBL4, AGMAT, AK5, AKAP6, AKR1A1, AKT3, AKTIP, ALDH2, ALDOA, ALKAL2, ALKBH3, ALPK1, AMBRA1, AMFR, AMHR2, AMIGO1, AMIGO2, AMIGO3, AMN, AMPD1, AMPD2, AMT, ANAPC10, ANAPC4, ANAPC7, ANGPTL7, ANKDD1B, ANKLE2, ANKRD13A, ANKRD13B, ANKRD26, ANKRD28, ANKRD29, ANKRD31, ANKRD44, ANKRD45, ANKRD54, ANKRD6, ANKS1A, ANKS1B, ANKS6, ANKZF1, ANTXR2, AP1S1, AP3B1, AP3M1, AP4M1, APC, APEH, APH1A, API5, APMAP, APOBEC2, APOBR, APOC1, APOC3, APOE, ARAP1, ARF3, ARFGAP2, ARFGEF2, ARG1, ARHGAP1, ARHGAP15, ARHGAP19, ARHGAP27, ARHGAP28, ARHGDIG, ARHGEF2, ARHGEF26, ARHGEF28, ARHGEF7, ARL13B, ARL14EP, ARL15, ARL17A, ARL17B, ARL3, ARL8A, ARMC12, ARMH2, ARNT, ARPC1A, ARPC1B, ARPC3, ARPP21, ART3, AS3MT, ASB16, ASCC3, ASH1L, ASIC2, ASPHD1, ASPM, ASTN2, ASXL1, ASXL3, ATF7, ATF7-NPFF, ATG13, ATG4D, ATG9A, ATP11A, ATP13A1, ATP13A2, ATP1A3, ATP2A1, ATP2A2, ATP5MC1, ATP5MC2, ATP5MF, ATP5MF-PTCD1, ATP5PO, ATP6V0A2, ATP6V1E2, ATP8B3, ATXN1L, ATXN2, ATXN2L, ATXN3, ATXN7L2, ATXN7L3, AUTS2, AVL9, AXIN1, AZGP1, B3GNT4, B4GALNT2, BABAM2, BACE2, BACH1, BAD, BAG5, BAIAP2, BAK1, BANK1, BAP1, BAZ1A, BBS2, BBS4, BBX, BCDIN3D, BCKDK, BCL11A, BCL11B, BCL2, BCL2L11, BCL2L13, BCL7A, BCL7C, BCS1L, BDH2, BDNF, BEND5, BEND6, BID, BLK, BLTP3A, BMAL1, BMP8A, BMPR1B, BNC2, BNIPL, BOLL, BORCS7, BPTF, BRAP, BRCA1, BRD8, BRINP2, BRINP3, BRWD1, BSN, BTBD2, BTBD7, BTBD9, BTD, BTN1A1, BTN2A1, BTN2A2, BTN3A1, BTN3A2, BTN3A3, BTRC, BUD31, BYSL, C10orf95, C11orf96, C12orf42, C12orf76, C15orf61, C16orf90, C17orf107, C17orf58, C19orf73, C1QBP, C1QTNF4, C1orf146, C1orf54, C1orf56, C2CD4A, C3orf18, C3orf38, C3orf62, C5orf34, C5orf47, C8orf74, C9orf153, CA10, CA14, CACFD1, CACNA1C, CACNA1D, CACNA2D2, CACNB3, CACYBP, CADM1, CADM2, CADPS, CADPS2, CALB2, CALCOCO2, CALCR, CALML6, CALN1, CAMKK2, CAMKMT, CAMKV, CAMTA1, CAMTA2, CAND2, CARF, CASP9, CAST, CAT, CATSPERZ, CBX1, CBX4, CBX5, CBX8, CCDC121, CCDC134, CCDC146, CCDC148, CCDC17, CCDC171, CCDC188, CCDC34, CCDC47, CCDC57, CCDC61, CCDC62, CCDC68, CCDC71, CCDC85A, CCDC85B, CCDC88B, CCDC92, CCK, CCL28, CCND1, CCND3, CCNE1, CCNH, CCNL1, CCNT2, CCP110, CCR1, CCR2, CCR3, CCR5, CCR9, CCRL2, CCSER1, CD151, CD19, CD247, CD2BP2, CD33, CD3D, CD3E, CD3G, CD47, CD79B, CDC23, CDC25C, CDC37, CDC42BPB, CDC42SE1, CDC42SE2, CDCP1, CDH13, CDH15, CDH22, CDH7, CDHR4, CDIPT, CDK2, CDK5RAP3, CDKAL1, CDKN2C, CELA2A, CELA2B, CELF1, CELF6, CELSR2, CELSR3, CEMIP, CEND1, CENPA, CENPE, CENPL, CENPO, CENPV, CEP120, CEP164, CEP170, CEP97, CERCAM, CERT1, CFAP119, CFAP251, CFAP65, CFAP74, CFL1, CGGBP1, CHADL, CHAF1A, CHDH, CHFR, CHID1, CHMP3, CHORDC1, CHP2, CHRNA2, CHRNE, CHST10, CHST4, CHST8, CIART, CILP2, CINP, CIP2A, CIPC, CISD2, CISH, CKAP5, CKB, CKMT1A, CKMT1B, CLCN2, CLDN11, CLDN23, CLIP1, CLK2, CLN3, CLVS1, CMIP, CMTR2, CNGB3, CNIH2, CNNM2, CNOT9, CNPPD1, CNPY4, CNTNAP2, COA8, COBLL1, COG4, COG8, COL16A1, COMMD10, COMP, COPS6, COPZ1, COPZ2, COQ10B, COQ4, CORO1A, CORO6, COX5A, COX8C, CPEB4, CPLX3, CPNE3, CPNE4, CPS1, CPSF4, CPSF6, CPT1A, CRACR2B, CRB1, CRB2, CREB3L1, CREBZF, CRHR1, CRIM1, CRIPT, CRIPTO, CROCC, CRTAC1, CRTAM, CRTC1, CSDE1, CSE1L, CSF2, CSF3, CSH2, CSHL1, CSMD1, CSMD2, CSNK1D, CSNK1E, CSNK1G2, CSPG5, CSRNP3, CST7, CSTPP1, CTBP2, CTDSP1, CTF1, CTNNA2, CTNNB1, CTSB, CTSK, CTSS, CTSW, CUEDC1, CUEDC2, CWC27, CWH43, CXCR6, CXXC5, CYB561D1, CYB5B, CYB5R5, CYBRD1, CYP17A1, CYP1A1, CYP20A1, CYP27A1, CYP3A5, CYP3A7, CYSTM1, DAB1, DAG1, DAGLB, DAP3, DAPK3, DARS2, DAXX, DCAF1, DCAF12, DCAF4, DCAF7, DCAKD, DCC, DCP1B, DCST1, DCST2, DCUN1D4, DDB2, DDC, DDI2, DDN, DDX19A, DDX19B, DDX20, DDX23, DDX27, DDX42, DEDD2, DEF6, DEFB110, DEFB112, DEFB134, DEFB135, DEFB136, DENND1A, DEPDC5, DERL2, DESI1, DEUP1, DGCR8, DGKG, DGKI, DGKZ, DGLUCY, DHFR2, DHH, DHODH, DHX30, DHX33, DHX36, DHX38, DIABLO, DIDO1, DIPK1A, DIS3L, DLG2, DLGAP4, DMPK, DMRTA2, DMWD, DMXL2, DNAH1, DNAH10, DNAH14, DNAJB2, DNAJB4, DNAJC1, DNAJC11, DNAJC16, DNAJC19, DNAJC27, DNAJC3, DNAJC4, DNALI1, DNASE1, DNASE2, DNER, DNM1, DNM2, DNMT3A, DNPEP, DOC2A, DOCK3, DPAGT1, DPCD, DPF3, DPH6, DPM3, DPP9, DPY19L1, DPY19L4, DPYD, DPYSL4, DPYSL5, DRC2, DSCAM, DST, DUSP26, DUSP6, DYNC1I1, DYNC1I2, DYNLT2B, DZIP3, E2F3, EBF1, EBF2, ECE2, ECM1, EDEM2, EDNRB, EEF1A2, EEF2, EFCAB5, EFEMP2, EFNA1, EFNA3, EFNA4, EFNA4-EFNA3, EFNA5, EFR3B, EHBP1, EHBP1L1, EHMT1, EIF2B4, EIF2B5, EIF2S2, EIF3L, EIF4G1, EIF5, EIF5A2, EIF5AL1, ELAVL4, ELF5, ELL3, ELOVL3, ELP3, EML2, EML6, ENAH, ENO3, ENO4, ENPP3, ENSA, ENTPD6, ENTREP3, EP300, EPB41L1, EPB41L4B, EPDR1, EPHA3, EPHB1, EPHB2, EPS8L2, ERAP1, ERBB3, ERBB4, ERC2, ERI1, ERICH3, ERO1A, ERP44, ESRP1, ESRRA, ESYT1, ETS2, ETV5, EVI5, EXOG, EXOSC10, EXT1, F13B, F2, FAF1, FAIM2, FAM114A2, FAM117A, FAM117B, FAM120A, FAM120AOS, FAM131A, FAM13B, FAM167A, FAM177A1, FAM180B, FAM216A, FAM219B, FAM47E, FAM53C, FAM89B, FANCE, FARP1, FASN, FBF1, FBLN5, FBRS, FBRSL1, FBXL15, FBXL17, FBXL18, FBXL19, FBXO36, FBXO46, FCSK, FDFT1, FDPS, FDX2, FERMT3, FEZ2, FEZF1, FGF19, FGF21, FGFR1, FGFR4, FGL2, FHIT, FHL2, FIBCD1, FIBP, FIGN, FIMP1, FKBP11, FKBP2, FKBP5, FLAD1, FLRT1, FLT3, FNBP4, FNDC5, FNIP1, FOSL1, FOXA3, FOXO3, FOXP2, FOXP4, FPGT-TNNI3K, FRAT1, FRAT2, FRMD5, FRRS1L, FRS3, FSBP, FSHB, FSTL5, FTO, FTSJ3, FUBP1, FUS, FUT1, FUT2, FXR1, FYCO1, GAB2, GABBR2, GABPB2, GABRB3, GADD45G, GAL3ST4, GALC, GALK1, GALNT10, GALNT16, GALNT4, GALNTL6, GALR3, GATA4, GATAD2A, GATD1, GBA1, GBE1, GBF1, GBGT1, GCAT, GCDH, GCKR, GCNT4, GDE1, GDF15, GDPD3, GFI1, GFPT1, GGT7, GH1, GH2, GID8, GINS1, GIP, GIPC2, GIPR, GIT1, GIT2, GLB1L, GLDN, GLMN, GLP2R, GLS2, GLT8D1, GLTP, GLYCTK, GLYR1, GMIP, GMPPB, GNAI2, GNAI3, GNAO1, GNAT1, GNAT2, GNB1, GNGT1, GNL2, GNL3, GNPNAT1, GNRH2, GOLGA2, GOLGA3, GOLPH3L, GON4L, GP1BA, GP2, GPBP1L1, GPC2, GPN1, GPN3, GPR137, GPR139, GPR141, GPR149, GPR37L1, GPR52, GPR61, GPRC5B, GPX1, GRAMD2A, GRB10, GRB14, GRIA1, GRID1, GRID2, GRIK5, GRIN3A, GRM2, GRM3, GRM4, GRM8, GRP, GSAP, GSDMA, GSK3A, GSK3B, GSS, GSTM1, GSTM2, GSTM4, GTF2A1L, GTF2IRD1, GTF3A, H1-0, H1-1, H1-2, H1-3, H1-4, H1-6, H2AC1, H2AC11, H2AC6, H2AC7, H2AX, H2AZ2, H2BC1, H2BC11, H2BC12, H2BC4, H2BC5, H3-3B, H3C4, H4C3, HACD2, HACL1, HAPLN4, HARBI1, HAS3, HAT1, HBEGF, HCAR1, HCAR2, HCAR3, HCK, HCN3, HCN4, HCRTR1, HDAC5, HDHD2, HECTD4, HEG1, HEMK1, HES5, HEXA, HEY2, HEYL, HFE, HHLA2, HIGD2B, HINT1, HIP1, HIP1R, HIRIP3, HIVEP1, HIVEP2, HIVEP3, HMBS, HMGA1, HMGB1, HMGCR, HMGN1, HMGN4, HNF4G, HNRNPA1, HOOK2, HOXA1, HOXA10, HOXA11, HOXA13, HOXA2, HOXA3, HOXA5, HOXA6, HOXA7, HOXA9, HOXB1, HOXB2, HOXB3, HOXB4, HOXB5, HOXB6, HOXB7, HOXB8, HP, HPCA, HPR, HRC, HROB, HS6ST3, HSD17B12, HSD17B14, HSD3B7, HSP90AA1, HSPD1, HSPE1, HSPE1-MOB4, HTR1D, HTR1F, HTR3D, HVCN1, HYAL1, HYAL3, HYDIN, HYOU1, HYPK, ICA1L, ICAM1, ICAM3, ICAM4, ICAM5, IER3IP1, IFI30, IFNA10, IFNA13, IFNA14, IFNA16, IFNA17, IFNA21, IFNA6, IFNA7, IFNAR1, IFNAR2, IFNAR2-IL10RB, IFRD2, IFT38, IFT56, IFT57, IFT81, IGF1R, IGF2BP1, IGHMBP2, IGLON5, IGSF9B, IHH, IHO1, IKZF4, IL10RB, IL12RB1, IL20RB, IL27, IL3, IL31, IL34, ILF3, ILRUN, INA, INCA1, INKA1, INKA2, INO80E, INPP4B, INTS12, INVS, IP6K1, IP6K2, IP6K3, IPO9, IQCF6, IQCH, IQCK, IQCN, IQGAP3, IQSEC1, ISCA1, ISL1, IST1, ITCH, ITGAL, ITGAM, ITGAX, ITGB4, ITGB6, ITIH1, ITIH3, ITIH4, ITPR3, ITSN1, IZUMO1, JADE2, JAK1, JAKMIP3, JAZF1, JHY, JMJD1C, JMJD7, JMJD7-PLA2G4B, KANSL1, KAT7, KAT8, KATNAL2, KBTBD4, KCNB2, KCNC3, KCND3, KCNG3, KCNH2, KCNH6, KCNIP4, KCNJ11, KCNJ12, KCNJ3, KCNJ4, KCNJ6, KCNK3, KCNK4, KCNMA1, KCNN2, KCNN3, KCNQ5, KCTD10, KCTD13, KCTD15, KCTD21, KCTD8, KDELR2, KDM1A, KDM3A, KDM3B, KDM4C, KEAP1, KHDC1, KHDC1L, KHDC4, KIAA1586, KIF16B, KIF1C, KIF20A, KIF3B, KIT, KLC1, KLC2, KLF1, KLF16, KLF3, KLF7, KLHL20, KLHL21, KLHL26, KLHL27, KLHL32, KMT2A, KMT2D, KNDC1, KNOP1, KNTC1, KPNA2, KRI1, KRT13, KRT31, KRT32, KRT33A, KRT33B, KRT34, KRT35, KRT36, KRT37, KRT38, KRTAP16-1, KRTAP17-1, KRTAP29-1, KRTAP4-11, KRTAP4-12, KRTAP4-5, KRTAP4-6, KRTAP4-7, KRTAP4-8, KRTAP4-9, KRTAP9-1, KRTAP9-2, KRTAP9-3, KRTAP9-4, KRTAP9-6, KRTAP9-7, KRTAP9-8, KRTAP9-9, KRTCAP2, KSR2, L1TD1, L3MBTL2, L3MBTL3, LACTBL1, LAMA3, LAMTOR2, LAMTOR4, LARS2, LAT, LCMT2, LCTL, LDB2, LDHAL6B, LEMD2, LENEP, LEO1, LEPR, LEPROT, LGR4, LGSN, LHCGR, LHFPL2, LHFPL4, LIMD1, LIMD2, LIN7B, LIN7C, LINGO1, LINGO2, LIPC, LKAAEAR1, LMAN1L, LMNA, LMO7, LMOD1, LMTK1, LMX1B, LONRF2, LOXL1, LOXL4, LPA, LPAR2, LRFN2, LRIG1, LRMDA, LRP1B, LRP4, LRRC1, LRRC2, LRRC25, LRRC37A, LRRC43, LRRC46, LRRC53, LRRC66, LSAMP, LSM4, LSM5, LSMEM2, LTBP3, LTF, LTO1, LUZP1, LYRM2, LYRM7, LYSMD1, LYSMD2, LYZ, LYZL4, LZTFL1, LZTS2, MACF1, MACROD1, MACROD2, MAD1L1, MADD, MAGI2, MAK16, MALRD1, MAML3, MAMSTR, MAN1A1, MANBA, MANF, MAP1A, MAP1B, MAP2K1, MAP2K2, MAP2K3, MAP2K5, MAP3K12, MAP3K19, MAP3K3, MAP4, MAP6D1, MAPDA, MAPK3, MAPK6, MAPKAPK3, MAPKAPK5, MAPKBP1, MAPT, MARK3, MARS2, MASP2, MAST1, MAST2, MAST3, MAST4, MASTL, MAU2, MAZ, MBD2, MBLAC1, MC4R, MCC, MCF2L, MCHR1, MCL1, MCM7, MCTP1, MDFIC, MDGA2, MDH2, MDK, MDN1, MEAF6, MED20, MED22, MED23, MED24, MEF2C, MEF2D, MEI1, MEIOSIN, METAP1D, MEX3A, MFAP1, MFAP2, MFAP3, MFHAS1, MGA, MICALL1, MIGA1, MINDY2, MINK1, MIP, MIS12, MLF1, MLIP, MLLT10, MLLT11, MLN, MLXIP, MMAB, MMEL1, MMP16, MMP24, MMS22L, MOB4, MOK, MON1A, MON1B, MPI, MPND, MPPED2, MPV17L2, MRAS, MRGPRD, MRGPRF, MROH8, MRPL10, MRPL28, MRPL33, MRPL37, MRPL38, MRPL43, MRPS14, MRPS26, MRTFA, MSANTD1, MSI2, MSL2, MSRA, MST1, MST1R, MSTO1, MTA3, MTCH2, MTCL2, MTIF3, MTMR9, MTOR, MTSS2, MTX1, MUC1, MUC4, MUS81, MUSTN1, MVK, MVP, MX1, MYBPC3, MYBPHL, MYDGF, MYH15, MYL11, MYL3, MYL6, MYL6B, MYO18A, MYO1E, MYO1H, MYO9A, N4BP2L1, N4BP2L2, NAA25, NAA80, NAALAD2, NABP2, NADK, NANP, NAPSA, NARS2, NASP, NAT16, NAV1, NBEAL1, NBR1, NCAM1, NCAN, NCK1, NCKAP5L, NCKIPSD, NCOA1, NCOA6, NCOA7, NCOR1, NCR3LG1, NDRG3, NDUFA13, NDUFS3, NECTIN2, NEGR1, NEIL2, NEK4, NEK6, NEO1, NEXN, NFAM1, NFAT5, NFATC2IP, NFE2, NFE2L1, NFIL3, NFKB2, NFKBIZ, NFU1, NHEJ1, NHERF2, NHSL3, NICN1, NIM1K, NINL, NISCH, NKAIN2, NKAPL, NKX2-4, NLGN1, NLRP1, NME5, NME9, NMT1, NOB1, NOL4L, NOS3, NOVA2, NPAS1, NPBWR2, NPC1, NPFF, NPNT, NPTX1, NPW, NPY, NQO1, NR1H2, NR1H3, NR1I2, NR3C1, NRAS, NRBF2, NREP, NRG1, NRN1, NRXN1, NRXN2, NRXN3, NSF, NSFL1C, NSRP1, NSUN3, NT5C2, NT5DC2, NTAN1, NTHL1, NTM, NTN5, NTNG1, NTRK2, NUCB1, NUCB2, NUCKS1, NUDT21, NUDT22, NUDT3, NUP160, NUP210, NUP54, NUP88, NUPR1, NXPE3, OARD1, OAS1, OAS2, OAS3, OBP2B, OGFOD1, OLA1, OLFM4, ONECUT1, OPCML, OPRL1, OPRM1, OR4S1, ORAI3, OSBPL7, OTUD4, OTUD7A, OVOL1, P2RX4, P2RX7, PA2G4, PABPC4, PACRG, PACS1, PACSIN1, PACSIN3, PAFAH1B2, PAIP1, PAM, PANK4, PARD3, PARD3B, PARL, PARP6, PATJ, PAX2, PAX5, PAX8, PBRM1, PBX4, PBXIP1, PCBP2, PCCB, PCDH17, PCDH7, PCDH9, PCED1A, PCED1B, PCGF5, PCGF6, PCNP, PCSK1, PCSK2, PCSK7, PDAP1, PDE1C, PDE4A, PDE4B, PDE4C, PDE4D, PDIA2, PDIA3, PDILT, PDS5B, PDXDC1, PDZD7, PDZK1IP1, PDZRN4, PEF1, PEPD, PFDN1, PFDN6, PFKFB4, PFN1, PGAM5, PGAP6, PGBD1, PGC, PGPEP1, PGPEP1L, PHACTR1, PHC2, PHF13, PHF2, PHF3, PHF7, PHKG2, PHTF2, PI4K2B, PIAS4, PIDD1, PIGF, PIGK, PIGL, PIGU, PIK3C2A, PIK3C2G, PIK3C3, PIK3R2, PIK3R3, PINX1, PIPOX, PISD, PITX3, PJA2, PKD2, PKD2L2, PKHD1, PKLR, PKM, PKP4, PLA2G15, PLA2G4B, PLAGL2, PLCB1, PLCB3, PLCB4, PLCD3, PLCD4, PLCH2, PLCL1, PLD2, PLEKHA4, PLEKHA5, PLEKHM1, PLSCR1, PLSCR2, PM20D1, PMEL, PMFBP1, PML, PMM1, PMVK, PNPLA2, PNPO, POC1B, POC1B-GALNT4, POC5, POFUT1, POFUT3, POLD1, POLE, POLK, POLL, POLR1F, POLR2F, POLR2L, POM121L2, POMC, POR, POU2F1, POU2F2, POU3F3, POU6F2, PPARD, PPARG, PPCDC, PPFIA3, PPIA, PPIP5K1, PPL, PPM1G, PPM1K, PPM1M, PPP1CB, PPP1CC, PPP1R13B, PPP1R14B, PPP1R15A, PPP1R3A, PPP1R3B, PPP2R3A, PPP2R3C, PPP2R5C, PPP3CA, PPP3R2, PPP4C, PPRC1, PPTC7, PRC1, PRDX2, PRDX5, PREPL, PREX1, PRIMA1, PRKAG1, PRKCB, PRKD1, PRKG1, PRKN, PRMT6, PRMT7, PRORP, PROS1, PRPF3, PRPH2, PRR13, PRR14, PRR14L, PRR15L, PRRC2C, PRRT2, PRSS16, PRSS3, PRSS36, PRSS53, PRSS55, PRSS8, PRUNE1, PRXL2B, PSD, PSD4, PSIP1, PSMA5, PSMA6, PSMB7, PSMC3, PSMC5, PSMC6, PSMD2, PSMD3, PSMD9, PSMG1, PSRC1, PTBP2, PTCD1, PTGFR, PTH1R, PTK2B, PTP4A1, PTPN11, PTPN7, PTPRA, PTPRD, PTPRG, PTPRJ, PTPRN, PTRHD1, PURB, PURG, PXMP2, PYCARD, PYDC1, PYGB, PYGO2, QARS1, QKI, QPCTL, QRICH1, QTRT1, R3HCC1L, RAB1B, RAB25, RAB27B, RAB29, RAB3A, RAB5B, RAB5IF, RABEP1, RABEP2, RABGAP1L, RAC1, RAD52, RAD54B, RAD54L2, RAD9B, RALGDS, RALY, RALYL, RANBP1, RANBP17, RANGAP1, RAP2A, RAPGEF6, RAPH1, RAPSN, RASA1, RASA2, RASGRF1, RASGRP2, RASIP1, RASSF1, RAVER1, RBBP6, RBFOX1, RBKS, RBL2, RBM19, RBM25, RBM5, RBM6, RBMS1, RBMS2, RC3H1, RCAN2, RCCD1, RCN1, RCVRN, REEP3, REEP5, RELN, RERE, RESP18, RETNLB, RETREG2, REXO1, REXO4, RFT1, RFTN2, RGL2, RGS11, RGS12, RGS17, RGS19, RHEBL1, RHOA, RHOQ, RIMS4, RIOK3, RIPOR2, RIT1, RIT2, RMC1, RMDN1, RNASEH2A, RNF103, RNF103-CHMP3, RNF111, RNF122, RNF123, RNF167, RNF19B, RNF214, RNF25, RNF40, RNF41, ROBO1, ROBO2, ROGDI, RORA, RP1L1, RPAIN, RPAP2, RPGRIP1L, RPH3A, RPL10A, RPL10L, RPL22L1, RPL24, RPL27A, RPL4, RPL41, RPL5, RPL6, RPL7A, RPLP2, RPP25, RPRD2, RPS10, RPS10-NUDT3, RPS13, RPS26, RPS6KA4, RPS6KA5, RPTOR, RRAGD, RRN3, RSBN1L, RSPH6A, RSPO1, RSRC1, RSRC2, RSU1, RTBDN, RTN4, RTN4RL1, RTP3, RUSC1, RXFP4, S100PBP, S1PR5, SACM1L, SAE1, SALL3, SBK1, SCAMP1, SCAMP2, SCAMP3, SCAMP4, SCAMP5, SCARB2, SCG3, SCGN, SCIMP, SCN1A, SCN2A, SCN4A, SCRN2, SCUBE3, SCYL1, SDCCAG8, SDHB, SDK1, SEC16B, SEMA3F, SEMA4A, SEMA4D, SEMA4G, SEMA6C, SEMA6D, SENP7, SENP8, SEPHS2, SEPSECS, SEPTIN1, SEPTIN12, SERF2, SERINC4, SERPINC1, SERPINE1, SETBP1, SETD1A, SETD5, SETDB1, SEZ6L2, SF3B1, SF3B3, SFI1, SFMBT1, SFTPA1, SFTPA2, SFXN2, SGCB, SGCZ, SGF29, SGSM3, SH2B1, SH2B3, SH3GL1, SH3RF3, SH3YL1, SHISA4, SHISAL2B, SHOX2, SHTN1, SIDT2, SIGLECL1, SIK3, SIM1, SIX5, SKAP1, SKAP2, SKIDA1, SKOR1, SKOR2, SLA2, SLC10A7, SLC11A1, SLC14A2, SLC15A5, SLC16A14, SLC16A3, SLC17A1, SLC17A2, SLC17A3, SLC17A4, SLC17A9, SLC22A12, SLC22A3, SLC22A31, SLC23A3, SLC24A3, SLC25A11, SLC25A12, SLC25A13, SLC25A22, SLC25A26, SLC25A37, SLC25A44, SLC27A4, SLC2A2, SLC2A6, SLC35B1, SLC35D4, SLC35F6, SLC35G2, SLC35G5, SLC37A4, SLC39A13, SLC39A8, SLC3A1, SLC41A1, SLC45A3, SLC4A1, SLC4A10, SLC4A1AP, SLC50A1, SLC52A1, SLC5A11, SLC68A1, SLC6A20, SLC6A4, SLC7A13, SLC7A6, SLC7A6OS, SLC9B1, SLC9B2, SLC9C2, SLCO3A1, SLF2, SLIT2, SLITRK6, SLTM, SLX4, SMARCA4, SMARCAD1, SMARCC1, SMARCC2, SMARCD2, SMCO4, SMG6, SMIM22, SMIM29, SMPD3, SNAPC3, SNAPC5, SNF8, SNIP1, SNRNP70, SNRPC, SNRPD2, SNTB2, SNTG2, SNU13, SNX11, SNX17, SNX19, SNX32, SNX4, SOCS5, SORCS3, SORT1, SOX11, SOX5, SOX6, SOX7, SP1, SP2, SP4, SP6, SP7, SPAG7, SPATA18, SPATA19, SPATA31H1, SPCS1, SPDEF, SPDYA, SPHKAP, SPI1, SPMIP11, SPNS1, SPP1, SPPL2C, SPRY4, SPRYD4, SPTBN5, SRCAP, SREBF2, SREK1IP1, SRGAP3, SRM, SRP19, SRP54, SRR, SRRM3, SRSF1, SSBP2, SSBP3, SSH2, SSR2, ST3GAL2, ST6GALNAC5, STAB1, STAG1, STAG3, STAP2, STARD10, STAU1, STH, STIL, STIMATE, STIMATE-MUSTN1, STIP1, STK16, STK24, STK32C, STK33, STK35, STK36, STKLD1, STOML1, STON1-GTF2A1L, STRADA, STRC, STX17, STX19, STX1B, STX4, STYX, STYXL1, SUFU, SUGP1, SULT1A1, SULT1A2, SUOX, SUPT7L, SURF1, SURF2, SURF4, SURF6, SWI5, SYCE1L, SYMPK, SYPL2, SYT11, SYT13, SYT14, SYT4, TAC4, TACO1, TAF11, TAF6, TAFA5, TAGLN, TAL1, TALDO1, TANGO2, TAOK2, TAPBP, TARBP2, TARDBP, TARS2, TAS1R1, TBC1D10B, TBC1D21, TBR1, TBX15, TBX6, TCAIM, TCEA2, TCF20, TCF4, TCF7L2, TCHP, TCP11, TCTA, TCTN1, TDP2, TEAD3, TEF, TENM2, TERF2, TEX10, TEX264, TEX29, TEX46, TFAP2B, TFAP2D, TFEB, TGFBRAP1, TGIF2-RAB5IF, TGM7, TH, THAP3, THBS3, THRA, THSD7B, THUMPD3, TIMM17A, TIPARP, TIPE1, TIPE2, TIPIN, TLCD3B, TLE1, TLE4, TLR10, TLR9, TLX3, TM4SF19, TM6SF2, TM9SF4, TMC5, TMED6, TMEM106A, TMEM126A, TMEM126B, TMEM151A, TMEM158, TMEM160, TMEM161B, TMEM163, TMEM18, TMEM184B, TMEM196, TMEM219, TMEM25, TMEM52, TMEM54, TMEM60, TMEM69, TMOD2, TMOD3, TMPRSS2, TMUB2, TNFRSF14, TNKS, TNN, TNNI3K, TNRC6A, TNRC6B, TNRC6C, TOGARAM2, TOMM40, TOMM6, TOPAZ1, TP53BP1, TP53INP2, TRAF3, TRAFD1, TRAIP, TRAP1, TRAPPC14, TRAPPC4, TREM2, TRIM35, TRIM38, TRIM46, TRIM47, TRIM65, TRIM66, TRIM72, TRIM8, TRIOBP, TRIP11, TRIP12, TRMT10C, TRMT112, TRMT2A, TRMT61A, TRMT61B, TRPM3, TRPM4, TRPS1, TRPT1, TRUB2, TSC2, TSKU, TSLIG2, TSNARE1, TSPAN4, TSR1, TSSK6, TTC19, TTC29, TTC34, TTC36, TTI2, TTLL4, TTLL6, TUBA1C, TUBA4A, TUBGCP4, TUFM, TULP1, TULP2, TUSC2, TUSC3, TUT7, TWF2, TWNK, TXNL4B, TYK2, UBA7, UBAP2, UBASH3B, UBE2D3, UBE2Q2, UBE2R2, UBE2W, UBE2Z, UBE3B, UBIAD1, UBN1, UBQLN4, UBR2, UBR7, UBTF, UBXN6, UBXN7, UGGT2, ULK3, ULK4, UMOD, UNC13D, UNC45A, UNC5C, UNC79, UNK, UPK3B, UQCC2, UQCC5, URM1, USP19, USP3, USP33, USP35, USP37, USP38, USP4, USP49, UTP4, UTRN, VAC14, VAX1, VCL, VEGFA, VEGFB, VEPH1, VEZF1, VGF, VGLL4, VIL1, VIPR1, VIRMA, VIT, VKORC1, VPS11, VPS13C, VPS16, VPS29, VPS33A, VPS33B, VPS35L, VPS37B, VPS4A, VRK1, VSIG10L, VSX1, WAPL, WARS2, WBP1L, WBP2, WDPCP, WDR12, WDR20, WDR43, WDR76, WDR82, WNK1, WNT3, WRN, WWP1, WWP2, XCR1, XKR6, XRCC3, XRCC6, XXYLT1, XYLB, YARS1, YEATS2, YEATS4, YIF1A, YJEFN3, YME1L1, YPEL3, YWHAZ, YY1AP1, ZBED8L, ZBTB10, ZBTB11, ZBTB20, ZBTB22, ZBTB35, ZBTB37, ZBTB38, ZBTB41, ZBTB48, ZBTB7A, ZBTB7B, ZBTB7C, ZC3H10, ZC3H12A, ZC3H4, ZC3HAV1, ZCCHC4, ZCCHC7, ZCCHC8, ZDBF2, ZDHHC21, ZDHHC8, ZFAND2B, ZFHX3, ZFP64, ZFYVE1, ZFYVE21, ZGLP1, ZKSCAN1, ZKSCAN4, ZKSCAN5, ZKSCAN8, ZMIZ2, ZMYND10, ZNF101, ZNF12, ZNF14, ZNF142, ZNF165, ZNF19, ZNF3, ZNF322, ZNF337, ZNF362, ZNF366, ZNF394, ZNF408, ZNF48, ZNF500, ZNF512, ZNF513, ZNF526, ZNF536, ZNF574, ZNF598, ZNF605, ZNF629, ZNF646, ZNF654, ZNF655, ZNF664, ZNF668, ZNF689, ZNF747, ZNF76, ZNF768, ZNF771, ZNF778, ZNF785, ZNF789, ZNF821, ZNF839, ZNFX1, ZNRD2, ZRANB1, ZSCAN16, ZSCAN21, ZSCAN29, ZSCAN31, ZSCAN9, ZSWIM6, ZSWIM7, ZWILCH, ZZZ3
